Paper: PMC8830123
Gene lists read by software from the paper's tables and supplementary files (Rummagene). Names were converted to human gene symbols, whatever the organism studied; row order is not kept.

Column: 40478_2022_1323_MOESM15_ESM.xlsx-scRNA_based_signature_matrix-NAME
Caption: seq data from 19 gliomas encompassing 10 IDH-WT and 9 IDH-MUT tumors (Additional file **15**)  Additional file 15: Table S3. Table listing inhouse samples with scRNA Seq, with cell type annotation and scRNA derived signature matrix
Genes (479): ABCA2, ABCC3, ACP5, ADAM8, ADAMDEC1, ADAMTS4, ADAMTS8, ADM, AGT, AIF1, AKAP12, ALDOC, ALOX5AP, AMER2, ANGPTL2, ANK3, ANKS1B, ANLN, ANXA1, ANXA2, APCDD1, APLP1, APOC1, APOC2, APOD, AQP4, ARC, AREG, ASIC4, ASPA, ASPM, ATAD2, ATP1A2, AURKB, B4GALNT1, BAG3, BCAS1, BCL2A1, BIRC3, BIRC5, BNIP3, C11orf96, C1QA, C1QB, C3, CA2, CALU, CAPG, CAPN3, CARNS1, CAV1, CCDC80, CCL2, CCL3, CCL3L1, CCL4, CCL4L2, CCL5, CCN2, CCNB1, CCNB2, CCND1, CCR7, CD14, CD163, CD2, CD24, CD3D, CD44, CD52, CD69, CD7, CD74, CD93, CDK1, CDK18, CDK6, CDKN1A, CDKN1C, CDKN3, CENPF, CENPU, CFD, CH25H, CHADL, CHGB, CHI3L1, CHL1, CITED1, CKAP2, CKS2, CLDN11, CLDND1, CLEC5A, CLIC3, CLSPN, CLU, CNDP1, CNP, CNTN2, CNTNAP4, COL6A1, COXFA4L2, COXFA4L3, CPE, CRYAB, CSKMT, CSRP2, CST3, CST7, CTSB, CTSL, CTSW, CX3CR1, CXCL2, CXCL8, CYB5D2, DBNDD2, DCBLD2, DHCR24, DHRS9, DLL3, DNAJA4, DUSP2, EDIL3, EDNRB, EEF1G, EFHD1, EGFR, EGR3, ENC1, ENPP2, EPHB1, ERMN, ERO1A, F13A1, FA2H, FABP5, FABP7, FADS2, FAM131C, FBXO32, FCER1G, FCGBP, FCGR1A, FCGR2A, FCGR2B, FCGR3A, FERMT1, FGFBP2, FGFR2, FIP1L1, FJX1, FLNC, FOLR2, FOXP3, FPR1, FXYD5, FXYD7, G0S2, GADD45A, GADD45G, GAP43, GAS1, GBP1, GFAP, GJA1, GJB1, GLDN, GNLY, GPD1, GPNMB, GPR17, GPR183, GPR37, GPX3, GRB10, GZMA, GZMB, GZMH, GZMK, H1-2, H1-5, HAMP, HAPLN2, HBA1, HBA2, HBB, HBEGF, HCN2, HES1, HES4, HES5, HES6, HHATL, HHIP, HILPDA, HK2, HMGCS1, HMOX1, HOPX, HSPA2, HSPA6, ICAM1, ID1, ID3, ID4, IER3, IFI27, IFI30, IFI44L, IFI6, IFIT1, IFIT2, IFIT3, IFNG, IGFBP2, IGFBP3, IGFBP5, IGFBP7, IGSF6, IL10, IL1A, IL1B, IL1R2, IL1RN, IL32, IL4I1, IL7R, INSM1, ISG15, ISG20, ITM2A, KCNF1, KCNMB4, KLF2, KLK6, KLRB1, KLRC1, KLRD1, KNL1, KNSTRN, KPNA2, LAPTM5, LARP6, LDLR, LGALS3, LGMN, LMO1, LMTK1, LNX1, LPL, LSP1, LTB, LYPD1, LYVE1, LYZ, MAD2L1, MAG, MAL, MAN2B1, MAP1B, MAP7, MASP1, MBP, MDFI, MDK, MEGF11, MKI67, MOBP, MOG, MRC1, MROH8, MS4A4A, MS4A6A, MS4A7, MSMO1, MT1E, MT1M, MT1X, MT2A, MT3, MX1, MYLK, MYRF, NAMPT, NCAN, NCAPG, NCOR2, NDC80, NDRG1, NECAB1, NKG7, NKX6-2, NLRP3, NMB, NME2, NMU, NNAT, NNMT, NPPA, NR4A2, NR4A3, NRN1, NSG1, NTRK2, NUF2, NUPR1, NUSAP1, OASL, OCIAD2, OLFM1, OLFML3, OLIG1, OPALIN, ORC6, OSM, OTUD1, P2RY13, PADI2, PBK, PCDH9, PCLAF, PCNA, PCP4, PCSK2, PCSK6, PDGFB, PDGFRA, PDK4, PDPN, PEG10, PEX5L, PFN2, PGM2L1, PIMREG, PIP4K2A, PLAAT1, PLAAT3, PLAC8, PLAT, PLAU, PLAUR, PLEK, PLEKHH1, PLIN2, PLLP, PLOD2, PLP1, PLPP2, PLPPR1, PLTP, PMAIP1, PMEPA1, PON2, POSTN, PPP1R14A, PRF1, PTGDS, PTGS2, PTTG1, QDPR, RAB42, RAMP1, RAPGEF5, RARRES2, RASD1, RBP1, RCAN1, RCAN2, RGS16, RNASE1, RNASE2, RND3, RSAD2, RTN1, S100A1, S100A10, S100A16, S100A4, S100A6, S100A8, S100A9, SCD, SCG2, SCG3, SCIN, SDS, SEC61G, SELENOP, SEPTIN4, SEPTIN7, SEPTIN8, SERPINA1, SERPINE1, SERPINI1, SEZ6L, SGO2, SHD, SLC11A1, SLC12A2, SLC16A10, SLC16A3, SLC1A2, SLC24A2, SLC2A1, SLC2A3, SLC40A1, SLC4A4, SLCO1A2, SMC4, SOCS2, SOX11, SOX8, SPARC, SPARCL1, SPC25, SPOCK3, SPON2, SRCIN1, SRPX, ST18, STAB1, STMN2, STMN4, TACC3, TCIM, TF, TGFBI, THBD, THBS1, THSD7A, TIMP1, TIMP3, TLE5, TMEM100, TMEM125, TMEM144, TMEM151A, TMEM158, TMIGD3, TMT1B, TNF, TNFAIP2, TNFAIP3, TNFRSF12A, TNFRSF18, TNFRSF4, TNR, TOP2A, TPM2, TPPP, TPX2, TREM1, TREM2, TTLL7, TTYH1, TUBA1C, TUBB2A, TUBB3, TUBB4A, TYMP, TYMS, UBE2C, UBE2T, UGT8, UNC80, UPP1, VCAN, VEGFA, VGF, VIM, VIPR2, VSIG4, VWA1, XCL1, XCL2, ZFAND2A, ZNF331
